Gene lists read by software from the paper's tables and supplementary files (Rummagene). Names were converted to human gene symbols, whatever the organism studied; row order is not kept.

Genes (20): ADAM15 BSND BTBD6 CDK10 EHMT1 EIF3D FLII FOXP4 GDNF H4C5 HMGA1 KCNH2 MOV10L1 NKX2-6 RPL3 RSPH9 SLC6A7 SPSB3 SSBP4 YPEL3
Column: ol-20-01-0085.nxml--Genes
Caption: (YPEL3); homeobox C4 (HOXC4); and insulin-like growth factor binding protein 1 (IGFBP1) (Fig. 3B; **Table IV**)  Information of the 12 optimal genesCEBPAHIST1H4ESTAMBPL1PLD3CEP55SSBP4GRIA1SWAP70ADCYAP1R1YPEL3HOXC4IGFBP1

Genes (12): ADCYAP1R1 CEBPA CEP55 GRIA1 H4C5 HOXC4 IGFBP1 PLD3 SSBP4 STAMBPL1 SWAP70 YPEL3
Column: ol-20-01-0085.nxml--Gene

Paper: PMC7285752
